Paper: PMC10909829
Source: Rummagene, which extracts columns of genes from supplementary tables. Genes are given as human symbols even where the study used another organism, and not in the table's order.

Column: Table1.xlsx-Anexo_2-Gene
Genes (1479): RAD21, SAMHD1, ALK, PEX19, SLC52A2, ACADS, ALG12, ZBTB20, NDUFV3, TULP1, TSPYL1, EPB42, EHHADH, RPGR, CSGALNACT1, UQCRB, GABRG2, NEUROG3, ST3GAL3, FANCA, SCNN1G, ABCA1, RPL5, APC, AIFM1, RELN, ABCA2, PGAM2, SLC19A2, CSNK2A1, SYK, RECQL4, STAT1, RPIA, SDHA, VPS13A, GBA1, MT-ND3, HYAL1, MCEE, ALDH18A1, POR, TMEM126A, SLC34A3, MT-ND5, FKBP14, B3GAT3, SLC7A14, CD55, DPM2, PSPH, FAH, USH2A, TYMP, TBL1XR1, ALG6, RYR1, ICOS, COL4A3, PIK3CD, SLC4A11, IKBKB, GPD1, EPCAM, CYP7A1, TICAM1, ASPNAT, SERPING1, TOP2A, GNE, HADH, ATP1A3, FOXP2, PALLD, FHL2, IL21R, TNFSF4, ERCC4, SIM1, SH2D1A, ALDOB, CTSD, AGXT, DOLK, AKR1D1, COMT, SLC5A2, NDUFA12, COASY, EXT2, ELANE, ABHD5, FANCB, COQ2, ERAP1, COL6A3, FSCN2, HPD, SLC6A3, ORAI1, SEMA4A, ASAH1, CSRP3, CYP27A1, GPC6, TNNC1, ALG8, FKTN, NDUFS8, GYS1, GATM, GALNT3, TERT, MTRR, APOE, AARS1, SDHAF1, HSPD1, TYMS, CYP11B1, COG1, CFTR, SUGCT, PYCR1, FASLG, SIL1, AUH, RFX5, SGCG, TFG, TRPM6, ARSA, CRB1, CNTN1, GATA1, TTR, TNNT1, SLC30A8, SPP1, NFKBIA, APOA1, SLC22A12, LAMP2, FLT4, HAND2, RPGRIP1L, RPL11, IL7R, CTH, CYP19A1, NDUFS2, RPE65, GRM7, AMT, TP53, ANKH, SDHC, ALG2, SDC3, SLC26A2, NDUFS7, RAI1, TUFM, TNNI3, MT-ND4, RHD, DSG1, ATP6V0A2, FANCG, GUSB, NDUFA8, ABCA3, SLC36A2, TCF3, GUCY2D, NCF4, ACTG1, TNFRSF13C, LIG1, PYGM, BCAT2, GFPT1, SCNN1A, EPM2A, DBH, TBX19, SGCA, XPA, XRCC2, GFI1, DOK7, MTHFR, COG4, SLC35A2, ZBTB16, F12, PEX12, RHO, CTRC, CTDP1, APRT, IRF4, FXN, TGM1, NDUFB3, USB1, RRM2B, PINK1, GLI2, PEX7, XIAP, RFX6, ALDH3A2, CFHR1, HTRA2, SMPD1, GNAS, TNFRSF11A, TMEM165, LIAS, ERCC8, FOXI1, PANK2, BCKDK, UNC13D, TBL1X, TIMM44, XRCC4, LMBRD1, HSD17B10, IL2RG, THRB, DES, MT-CO2, GJB4, KRAS, ASPA, ABCD1, ALMS1, TMTC3, CUL3, PARK7, EGR2, GFAP, VPS13C, HSPA9, NDUFA2, AGPS, UQCRFS1, GLI3, RAD51C, RSPO1, MOCS2, SLC19A3, DAG1, CRLF1, VMA21, TYK2, FOXF1, GYPC, SLC4A4, IKBKG, GABRA2, ABCB7, COX6A1, HMGCS2, MTO1, MMUT, PHKA1, TSFM, ELF4, PKP1, DMP1, PRKN, LPIN1, WRAP53, PDSS1, ACSF3, DISP1, STING1, FLNA, LDLRAP1, NHLRC1, DYNC2H1, MAN2B1, HSD17B4, TBCK, FOXH1, SNX10, SLC34A1, CPE, GUCA1B, EIF2B1, FH, SLCO1B3, ATP8B1, SAT1, FOXP1, SOS2, TLR4, ABCA12, GATAD1, TSPAN12, PTEN, PCBD1, ACAD9, ARSB, KMT5B, EDNRB, TALDO1, PPM1B, TMEM43, GYG1, DHODH, NDUFS4, SRCAP, FGG, SPRED2, CLN8, AMN, SMARCAL1, ZNF408, UCP2, MYD88, COL4A4, SPTBN1, NDUFB9, CLN6, ALDH5A1, CARD11, UROS, PHKB, PCCA, FUCA1, CTSA, SGCB, FBLN5, STOX1, DPM1, RP9, ADSL, LFNG, SH2B1, FIG4, SLC52A1, XPNPEP2, DHFR, COL1A2, PPM1K, SEC23B, VEGFC, RDH12, SPINK1, MLYCD, COG8, RFC2, SETD2, TG, TCAP, MMAA, MTTP, RGR, RFXANK, TDP1, APOA2, RTN4IP1, ACACA, PNP, CACNA1A, LEPR, SCN4A, ASL, CPOX, MEFV, HACE1, GPD2, TBCE, GORAB, RDH5, TDO2, GABRD, RTEL1, GRB10, DNASE2, FKRP, OTC, DUOXA2, FTCD, SCARB2, VANGL1, MOCS1, ST3GAL5, FANCE, RP1L1, SETX, CAV1, LCK, SCN11A, SLC6A19, ACBD5, JAK3, ABHD12, ALDH4A1, SLC9A3, SARDH, IDUA, SAA1, ENPP1, SPR, ABCD3, TMEM127, CTNNB1, SLC6A14, STS, GPC4, SERPINA6, NDUFS1, GRHPR, WNT7A, TNFRSF1A, DNMT3A, SLC6A6, ADK, AK2, ARSL, LRRC8A, CDKN2B, XYLT2, DIS3L2, TMEM67, CIITA, EIF2AK3, DNM2, FHL1, BCS1L, SMC3, CLN3, NDUFAF1, FARS2, PEX5, SPIB, TTC7A, CPT2, FXYD2, GRIP1, SGSH, TMPRSS6, PIGN, DNASE1, TPK1, HPRT1, MT-ND6, ETFB, SLC10A1, SMARCB1, ACTN4, NGF, EXT1, BCKDHB, SEMA3D, DSG2, YARS2, PDHX, COL4A6, ATP7B, GP1BB, PGM1, ITPA, SOX3, CISD2, POMGNT1, TBC1D24, BMPR1A, ZMPSTE24, RXYLT1, COL6A2, RAD50, PEX14, GCLC, ALG11, RNASEH2B, GJA1, D2HGDH, FANCF, PIGL, TTC19, EMD, GSTM3, ZFP57, ADAM17, ANO10, IFIH1, GALE, PDSS2, SLC5A1, LRBA, XYLT1, SLC39A4, RAG2, SKIC2, SQSTM1, GATA3, FBP1, ALDH6A1, SCAPER, FANCD2, CTC1, FGF23, UBE3A, MTPAP, ENG, ACADSB, BOLA3, RNASEH2C, PHKA2, UGT1A1, SLC2A1, ATP7A, MT-ATP8, DLD, AIRE, PTCD1, GPIHBP1, COL11A1, ZAP70, HEXB, SULT2B1, SLX4, STAR, PGK1, HCCS, TCF7L2, NR3C2, TMC6, TFR2, ASXL1, FAM20A, TSHR, PLEC, FUT8, DSP, GPC3, ECSIT, LRPPRC, SLC1A3, DHCR7, SCN1A, MRPS22, RFXAP, DNASE1L3, RARA, GTF2IRD1, NARS2, MPC1, GDAP1, FLCN, UQCRQ, FOXP3, LARGE1, PCSK9, SUOX, SLC22A5, NDUFA6, PIGO, GALNT2, FUZ, TMPRSS15, WAS, EDAR, STAT3, HIBCH, DARS2, CBLIF, DNAJC6, CRYAB, FN1, KYNU, SMAD4, TUSC3, TREH, FDFT1, C5, ACTN2, FCGR2A, COL8A2, TMPO, DHX38, PDP1, WNK1, SOD1, L2HGDH, GHR, TIMM8A, MEN1, NSDHL, ABCG8, RAC2, FOLR1, GM2A, F10, DCAF17, CYP2R1, PTPRC, ALAS2, NDUFAF3, STX11, SERPINF2, CR2, SI, AHR, FKBP10, SLC25A13, DNM1L, PIGV, MT-ATP6, SERPINA1, NDUFB1, TRIM37, ACAT1, COLQ, PEX2, SLC26A4, EDA2R, SPG11, TRNT1, WT1, SLC5A5, ZNF513, WDR11, APOA5, ALG5, POLG, ZEB1, FSHR, AP1S1, CTSC, ATRX, ATXN7, SNRPN, FAN1, RERE, SLC6A20, DCXR, FAT4, RETREG1, GP9, AARS2, PCSK1, RPS19, GCGR, CTSK, SON, MICU1, TGFBI, VCL, KIT, SLC10A2, ACTB, TLL1, PUS1, GRHL2, DMPK, HAMP, PSAP, SH2B3, GUCY2C, ROBO3, SCO1, UNC93B1, GALC, RPS24, SLC25A38, TNFRSF13B, SRD5A3, SACS, ABCB4, SKI, SMC1A, TPP1, ADRB3, ABCC8, GLRA1, PREPL, DNAJC19, LDHB, SCARB1, GFER, ACP5, NDUFAF4, DDOST, FLNB, FGF8, LRRK2, DCLRE1C, ADA, GALNS, ACTA1, SOS1, MAOA, HMBS, FLI1, DHDDS, PDHB, SMO, ERCC3, EPB41, IL6, GLMN, REEP6, CUBN, TACO1, THBD, ITGA6, OPA1, HPS1, ALG14, VKORC1, SPATA7, GP1BA, PEX3, CLDN16, CDKN2C, MT-CO1, OXCT1, ERBB3, LIG4, ABAT, ACVRL1, DPYD, EXTL3, SLC40A1, CPS1, FA2H, RUNX1, CYP27B1, COL7A1, CNNM2, SP110, KARS1, ALG9, GYS2, CD19, FMO3, FCGR2B, ITGA2, CHST3, PDHA1, SNTA1, COQ9, PIK3R1, SLC34A2, CPN1, DNMT3B, HFE, UROD, AKT2, PEX16, G6PC1, SPG7, HCFC1, CSPP1, AVP, FLNC, NEU1, NFU1, MC2R, KHK, IDH2, VHL, TNFRSF11B, PC, ROBO1, GLRX5, GMPPB, AKT1, GALK1, APOC3, GFM1, SLC30A2, PIGT, COG7, TRPM3, AKAP9, ELAC2, PODXL, RIT1, FLT1, GBE1, MFN2, SCN4B, BRCA1, ESCO2, TEK, SPINT2, COA5, DMGDH, UMOD, NBN, SLC20A2, CBS, SPEG, SPTB, RFT1, STK4, EIF2S3, MT-ND1, SLC12A6, GLE1, ERBB2, NUBPL, ARX, ALDOA, IER3IP1, TSC1, DYSF, TAT, DNAJB6, STXBP2, SREBF1, FTL, ECE1, COL9A3, POLG2, FANCL, SEC63, COL25A1, MT-ND4L, ZIC2, SPTLC1, RNASEH2A, YARS1, LCT, FIP1L1, SLC25A22, UCP3, VANGL2, MAGT1, SOX18, SARS2, SBDS, B4GALT1, G6PD, SAR1B, TBK1, COQ6, TCIRG1, CDKN2A, ADAR, PTS, EDARADD, ELN, PPP2R5D, NOD2, SLC12A1, ABCB11, TTPA, ACTC1, CP, GALNT12, SIX3, COA6, CRPPA, TPMT, COG6, SLC3A1, GLUD1, BRCA2, STX16, CPT1A, IL10RA, UPB1, GLYCTK, ITGB4, CORIN, ABL1, CHST6, PEX10, UVSSA, PALB2, XDH, TUB, COG5, COX4I2, PMM2, MRPL3, FGFR3, CYP11A1, NNT, UMPS, NSUN2, ASS1, FZD4, PHKG2, SUMF1, DHTKD1, SFTPC, SLC1A1, MCM6, SNCA, NRTN, SLC6A8, NDUFS5, SUCLG1, NUP62, IL10, F2, RPS26, RETN, ERCC6, CRX, TCN1, STT3B, FADD, MPDU1, SCNN1B, DUOX2, TNFSF15, DPM3, NAGLU, GGCX, UBR1, AFP, NAA10, BCKDHA, COG2, TRPV4, SURF1, RHAG, REN, HGSNAT, SLC29A3, LDHA, PRNP, FANCI, NDUFAF5, GDF2, ENO3, TFE3, AHI1, CTLA4, TBX1, FOXG1, SLC16A12, TNPO3, PNPO, FASTKD2, AMPD3, GAS1, PRKAG2, TJP2, SELENON, PEX1, CYP4V2, ALDH7A1, RNASET2, TAF1A, CSF2RB, DKC1, REL, ITCH, EPHX2, ROM1, PEX11B, EGF, DEAF1, CDKN1B, CD40LG, STAT5B, CHSY1, GNPAT, ACO2, APP, EBP, HADHB, TNFRSF1B, EDNRA, IL2RB, SLC35A3, RIMS2, SMCHD1, DNAJC30, SCO2, ACSL5, GHRL, COL3A1, TBX5, STIL, APOC2, SLC27A5, UBE3C, ABCG2, DEF6, CD3E, IKZF1, SYNE1, MTHFD1, GCDH, DLAT, SEMA3C, RANBP2, PPOX, OCRL, DLL1, F8, FGA, ETHE1, ABCC6, B3GLCT, ALG13, DNMT1, NDUFS6, TSC2, FECH, ITGB2, PEX26, ATP1A2, NPC1, ATIC, EPAS1, POMT1, B3GALT6, CTNS, CD3G, GAMT, CRB2, PHGDH, MCCC1, SERAC1, IDS, SLC25A20, RP1, CSF1R, COL5A2, COX15, SLC16A1, GLIS3, ATPAF2, RPL10, AGXT2, VCP, SEMA7A, DGUOK, AMACR, AFG3L2, CYP4F22, RAD51, NGLY1, GFRA1, ESR1, SHANK3, SAMD9, RPA1, SLC2A2, GCM2, ABCD4, GALT, SNRNP200, TTN, FGFR1, PCCB, LETM1, CETP, DPAGT1, PFKM, IFNG, CD3D, FAM20C, SLCO2A1, LPL, SUFU, MYO5B, TF, SMARCE1, DNAJC5, GSN, TACSTD2, APOB, STIM1, LIPA, CYP11B2, GTF2H5, COQ8A, RLBP1, MPV17, UROC1, ABCC2, DMD, GTF2I, UBE3B, SLC4A1, PYGL, CD109, ABCC9, PIGM, SLC46A1, SDHD, ACY1, CASP8, CYP2D6, SCN9A, MARS2, HAL, TINF2, GLUL, SLC7A9, GREM1, XK, FUS, STK11, AGL, SLC25A15, HBB, SPINK5, CYP21A2, IVD, SPTLC2, SLC17A5, CHST14, CLDN19, MFSD8, SHH, GATA4, GDNF, CHKB, CLCNKB, PNLIP, SLC25A1, SLC35D1, SPI1, MT-ND2, MTR, COX14, FANCM, GNMT, ABCG5, ATAD3A, TGFB1, TLR3, IGLL1, ALPK3, MRPS16, PDK1, BLNK, DGCR2, OPA3, FGB, NDUFS3, MT-CO3, SECISBP2, ELP1, LCAT, UFD1, PSAT1, POMT2, DOCK8, HARS2, ETFA, WFS1, ACACB, TARDBP, STT3A, FAS, ETFDH, SLC41A1, NT5C3A, SPRY2, HSD3B7, TH, SRD5A2, GH1, TGIF1, ALG3, KCNJ1, TNFSF11, EYS, CYBB, GHSR, SOX2, ALG1, VDR, NDUFA9, MCCC2, SIK3, SYNE2, HLCS, OAT, IFNGR1, STEAP3, SCN10A, SOST, AHCY, CFH, DHCR24, RNF113A, SERPINE1, PHYH, WDR4, NPC2, FANCC, FBN1, SCN5A, ACADM, COL4A5, MMAB, MRPL44, DDR2, CD320, MT-CYB, TCN2, VAPB, PEX6, CREB3L3, ADNP, TBX3, POMGNT2, GPI, BTD, GSR, BAAT, CYP24A1, SLC11A1, DYM, NDUFA1, PEPD, CYP17A1, CAT, NAGS, FKBP6, MMACHC, EGFR, SCP2, PEX13, PLA2G6, SLC37A4, RP2, WIPF1, SC5D, COX6B1, C19orf12, UBAC2, COL4A1, SLC26A9, NAGA, DDC, GAA, GLDC, COX7B, GOSR2, ACOX1, CYP3A4, TREX1, RAF1, RAG1, SKIC3, FAM161A, ATP13A2, SLC6A2, TXNRD2, FLAD1, GLA, ABCB6, SLC35A1, DPYS, RARS2, ANK1, TK2, NDUFA10, LDLR, ZBTB24, SLC25A3, SAG, ANK2, SLC22A4, SLC33A1, CD247, RAC1, SLC35C1, PGAP3, LARS2, SLC25A12, COL2A1, FMR1, NDUFV1, SH3BP2, ALAD, NDUFA11, COX4I1, GNAQ, GATA2, LIPC, VSX1, PRODH, SLC6A18, COL1A1, TCF4, MTRFR, GLB1, HOGA1, VPS33B, ACAT2, ERCC2, NDUFAF6, CNGA1, NDUFA13, RMND1, MPI, IL6ST, CXCR4, SLC52A3, SLC28A1, NDUFV2, GSS, HMGCL, SLC2A9, SUCLA2, B3GALNT2, CSF3R, GJB3, ZEB2, LBR, ACSL4, DST, C1GALT1C1, DDB2, SLC25A19, TSHB, ATM, HEXA, SLC31A1, PRPS1, ACAD8, TRMU, MMADHC, XPNPEP3, RAB27A, TFAM, CLPB, ACADVL, SLC7A7, RIN2, USF1, CD79B, LIG3, KIF1B, BTK, AMPD1, TFRC, SLC25A4, CYP7B1, GTPBP3, OPLAH, SEC61A1, SLCO1B1, EDA, FOXC2, SLC26A1, GJC2, SMS, UBE2A, RHCE, MRAP, MAN1B1, CBL, AIP, SGCD, TMEM70, SLC30A10, AGK, TET2, TWNK, MOGS, STAT4, ADORA2A, CLMP, TNNT2, WRN, DPP9, FBXL4, FOXRED1, FOXA2, PIGA, G6PC3, SLC11A2, MSMO1, MCOLN1, SNIP1, ARG1, COL5A1, WDR45, ALPL, HNF4A, SFTPA2, MTFMT, MGAT2, SLC12A3, PGAP2, ANTXR2, CDKN1A, LEP, AGA, RBP4, TTC8, GARS1, DBT, APTX, COX10, FGFR4, COL6A1, SDHB, RET, CNGB1, F5, EARS2, PAH, YY1, CYBA, LIPI, GATA6, DCC, PPT1, ISCU, ITGA2B, GCH1, GK, PNPT1, SLC26A3, GNPTAB, QDPR, ZFYVE26, CLN5, COXFA4, RBP3, UNG, GNPTG, MADD, GNS, HADHA, CSTB, AICDA, MAT1A, WDR19, HGD, CST3, DGKE, CHD7, SDHAF2, WDR35, IL2RA, MVK, EIF4H, TNFRSF9, ERCC5, AASS, FGFR2, CORO1A, UCHL1, APOL1, CLPP, XPC, ESS2, RRAS2, CD79A, B4GALT7, EDN3, WNK4, MFF, SFTPB, UBA1, TBX20, VIPAS39, GCK, PPA2, GPHN, MANBA, SPTA1, ITGB3, RNF168, RPL35A, SNAP29
